Source: Rummagene, which extracts columns of genes from supplementary tables. Genes are given as human symbols even where the study used another organism, and not in the table's order.

Genes (322): ADH5, PEX14, FABP1, CPT1C, MGLL, PTGR2, PTGDS, PTGR1, ACADM, NDUFAB1, VNN1, AMACR, PPT1, ADSL, HSPH1, ENO3, HSD17B3, ACSBG1, RDH11, HACD2, SUCLA2, ABCD2, PDHA1, PPARA, REEP6, CYP4A11, CYP4F2, ELOVL4, ACSBG2, G0S2, LDHA, PECR, PTGES3, CYP2U1, CA6, CYP4F3, ACOX2, FADS2, BPHL, ELOVL3, GPD2, CYP1B1, ACOT4, PRKAA2, GAPDHS, CYP2J2, TECR, CA2, ACAD11, ALAD, AOC3, HSD17B12, D2HGDH, CYP4B1, ALDOA, FAAH2, HTD2, ACSM2A, ACLY, CYP4F8, FH, ALDH7A1, BLVRA, ACOT12, LGALS1, BCKDHB, MECR, MDH1, ACOT8, RAP1GDS1, ACOX1, DECR2, ALOX5AP, CYP1A2, HAO2, ACAT1, GCDH, ECH1, FASN, ELOVL6, ACOT9, HPGD, ACADL, NUDT7, ACSL3, ALDH1A1, PTGES2, AWAT1, MIF, THEM5, CYP2C8, PTGES, HMGCS2, MCAT, FAAH, AKR1C3, ACAA1, TP53INP2, EPHX1, ACOT6, HCCS, PTGIS, CRAT, CYP8B1, PTGS2, SLC22A5, GPX2, NBN, CYP4A22, PHYH, PRKAG2, ABCC1, ETFB, ACSM2B, HADH, ACSS2, DLD, PRDX6, ALDH1B1, GGT1, ACOT13, DECR1, NSDHL, UROD, ACAD9, METAP1, ADIPOR2, HSD17B8, CYP1A1, KMT5A, THRSP, SDHC, CPT2, IDH1, FABP2, CBR3, ACOT11, PTPRG, HSDL2, PCBD1, ALOX12, MIX23, TDO2, ALOX15, SLC25A20, ACSF2, CYP4F22, CBR1, NUDT19, DLST, FADS1, ADH1B, TECRL, UROS, ALDH9A1, ACO2, HSD17B11, CD36, GABARAPL1, YWHAH, SLC25A17, CPOX, ACSM4, CYP2C9, ACAA2, S100A10, INMT, NTHL1, MCEE, ELOVL1, GSTZ1, ADH1A, BMPR1B, HACL1, CYP4F11, ACOX3, ADH1C, ACBD5, CBR4, PCCB, SCD, HSD17B4, ELOVL7, EHHADH, AUH, HIBCH, CIDEA, OSTC, ENO2, ODC1, PRKAB2, ACBD7, ALOXE3, ACOXL, AQP7, ECI1, CYP2C19, ACBD4, PON3, RETSAT, SDHA, CEL, ACSL1, TBXAS1, ADH4, PCTP, PON1, ERP29, SLC25A1, UGDH, DPEP3, PEX11G, ALOX5, PCCA, GAD2, IDH3G, CRYZ, GPD1, ACSL4, LTC4S, EPHX2, IDI1, CPT1A, ECHS1, PON2, ACACA, ACSL5, ACOT2, FMO1, GPX4, DPEP2, SDHD, MMUT, ADH7, ACOT1, ABCD1, PPT2, CD1D, PDHB, ACSM1, HACD4, H2AZ1, ACACB, PEX13, ACSM3, ELOVL5, HSD17B10, THEM4, SERINC1, GPX1, SCP2, LTA4H, GLUL, ACAT2, CROT, ALOX15B, ALDH2, ACSF3, HADHA, MAOA, ACBD6, SUCLG2, PLA2G4A, MID1IP1, DPEP1, DBI, PTS, SLC27A3, CPT1B, APEX1, ACSS1, ACAD10, IDH3B, MDH2, RXRA, ETFDH, ACADS, ADH6, PRXL2B, CA4, GGT5, SMS, ME1, MAPKAPK2, MMAA, HPGDS, ACSM6, HSP90AA1, RDH16, ACSS3, ACOT7, OLAH, HMGCS1, AADAT, HACD1, HACD3, ALDH3A2, HSD17B7, MLYCD, SLC27A2, NCAPH2, GRHPR, ECI2, SCD5, HMGCL, SUCLG1, MORC2, OXSM, PTGS1, ACADVL, ALDH3A1, ACADSB, DHCR24, HADHB, ETFA, ALOX12B, PSME1, ACSL6, UBE2L6, PPARD, IL4I1, ELOVL2
Column: Table2.xlsx-Table_S2-Table_S2_Fatty_acid_metabolism-related_genes

Genes (604): KDELR1, CTSH, FTL, AZGP1, PPIA, HRH2, BPHL, TST, BNIP3, ECI1, COX7A2L, FABP6, CIDEB, METTL9, COXFA4L2, TRAPPC6A, PPA1, CRYAB, AQP1, ATP5F1D, AIG1, ARL6IP4, NAXE, AP2S1, CLU, HADHB, FMO1, PLG, LGALS2, FIS1, MT-CO3, PSMB3, GPX4, NDUFA11, RPS23, RPS12, FBP1, S100A13, RPS10, DCTN3, CLDN7, NDUFB4, BEX3, HSPE1, ACOT7, APRT, ATP5PF, RAN, CBR1, RBX1, KHK, HINT2, ALKBH7, RARRES2, HAO2, PGRMC1, RPS4X, ATP5MC1, MDH2, GALK1, GPAA1, SDHD, CLPP, PPIC, ANGPTL4, NDUFAB1, ACTG1, GSTO1, CLDN10, TSTD1, PLAAT3, NDUFA9, HSD17B14, CLTA, LRPAP1, PSMB9, SSR4, FAM162A, HGD, SMPDL3A, MICOS13, THY1, NDUFS7, TPI1, HINT1, SERPINA6, ANXA4, NDUFA1, MIOX, NUCB1, GCHFR, CYB5A, SDC1, MRPS12, TMBIM4, NDUFC2, SAP18, ADI1, CUTA, DNPH1, VKORC1, GHITM, AGT, ATP5MC2, SPINT2, NAT8, GPX3, MRPS34, LAMTOR5, S100A1, CD74, AP2M1, PMVK, CD9, CST3, CYBA, TXNDC17, ANG, CAPG, PIN1, PDZK1IP1, MT-ND3, PRDX1, PKM, H2AJ, POLR2E, SLC25A4, ATRAID, SERPINA1, NQO2, MSRB1, MGST1, ATP5F1A, ESD, TMEM120A, NDUFA10, BBOX1, AP1S1, LAPTM4A, TUBB, ARPC1A, GAL3ST1, PEPD, GET3, SLC3A1, TMED1, MYDGF, HIGD2A, CALM3, ALDH1A1, FABP7, IL32, CARHSP1, FAHD1, LDHA, NEDD8, CDHR5, CCDC146, ISOC2, SYPL1, BLVRB, GAPDH, CDH16, CYP27A1, PHB2, MCRIP2, EIF3K, COX5A, SLC2A5, CSNK2B, HSPA1A, DAB2, SLC25A11, RPS27A, PEBP1, FAM174C, VPS28, ZNHIT1, TMEM208, HTATIP2, TMEM59, APOM, FAH, SLC7A7, PSME1, PTN, ITM2B, AGPAT2, TCN2, GAMT, MRPL34, DDT, RIDA, MYL12B, PSMA7, PRDX6, NNMT, SLC16A3, QDPR, SELENOW, GADD45B, HLA-DRB1, TECR, GALNT14, LGALS3BP, AKR1B1, DPEP1, CLEC18A, ATOX1, PPP1R16A, GABARAPL2, AOC1, NDUFB2, KRT8, NDUFC1, TMEM14C, AKR7A3, LAMTOR2, KRT18, DDRGK1, DUSP23, BLVRA, MYH8, MT-ND1, NDUFB9, CLDN3, ACSM2B, HAGH, TSPO, PTGR1, TMEM140, ZFAND2A, UBB, GSTP1, LGALS3, UQCRFS1, AGXT2, CIAO2B, EEF1D, PHGDH, UQCR10, TOMM7, HPN, TMEM147, CRYL1, NIT2, PRDX5, PSMB8, OSTC, PLAAT4, MLEC, REXO2, ETFB, TIMM13, ATP6V1F, ANGPTL3, MRPL51, ACAA2, TXN, DPP7, NDUFA8, PRELID1, RHOC, EDF1, FTH1, PSMB1, AKR1C3, LAMTOR1, NHERF1, ACY3, COPE, HMOX1, C5orf15, MRPL12, FOLR1, FGG, PGLS, RNF7, STAP2, RPN2, ALDH2, SH3YL1, PRODH2, IMPA2, GLYATL1, PXMP2, NDUFA2, NDUFB7, GSTK1, COX7C, GSDMD, RPL8, RPL10A, HLA-B, PSMD8, SUCLG1, LTAP1, MSRB2, NDUFS6, RPL3, SEC11A, COX8A, RNF186, DBI, COX6A1, SMDT1, PDIA6, TMEM176A, B2M, GRHPR, CFI, HCFC1R1, RPS9, COX7A2, TMT1B, RPA3, PRDX2, MIF, PFN1, DYNLL1, HSPA8, MSRA, MT-CYB, KRT19, CD70, CD63, TMBIM6, VDAC1, EIF6, ANXA2, RNF181, TSPAN1, BRK1, HSPA6, RRAGA, MPC2, COA3, ASL, BTF3, HLA-F, GGH, C19orf33, ATP5F1C, DYNLT1, NDUFB10, DNAJB9, MTCH1, OST4, RPL10, GRINA, CES2, PRDX4, PLIN2, AHCY, ACAA1, HLA-A, RNF5, PDZK1, RPL15, NDUFB3, CYC1, BCAP31, RPSA, FCGRT, SNX3, MT-ND4, TMED9, SLC39A5, AKR7A2, MRPL37, TM4SF5, HAAO, SLC17A3, MT-ND2, PHB1, ADIRF, ATP5PO, NPR3, RBM3, MGST3, TMEM205, MT-ATP6, SLC25A1, ECHDC3, PGK1, UQCRH, BRI3, SLC6A13, TNFSF9, YIF1A, SMIM24, SLC25A3, G0S2, COX4I1, ACADS, CYSTM1, TUFM, EHHADH, GUK1, RTN4, PSME2, GSTA1, FIBP, CHID1, FUOM, CAMK2N1, NDUFB8, SLC47A1, CISD1, NDUFB5, CHLSN, GOT1, CD151, HACL2, POLD2, MT-CO1, HSD3B7, BSG, CYB5R3, MRPL22, RPS7, NAPSA, ACMSD, AQP3, ASAH1, DDC, MZT2A, ECHS1, ASRGL1, ALKAL2, MAOA, TSPAN4, PMM1, CUBN, SEC11C, ACADM, TP53I3, RBP5, NUDT8, SIVA1, ACADVL, ACAT1, RPL35A, CSRP2, PARK7, CHMP2A, HSD17B10, ATP5MC3, ATP6V0E1, UBA52, TYMS, OCIAD2, UQCR11, NMB, UXT, DECR1, NDUFS2, LACTB2, TMEM37, C12orf75, CD81, HLA-DMA, STOML2, GLRX, TINAG, SLC25A5, ALDH9A1, NME4, BKGD, DAD1, PSMB6, BHMT, MPST, PPIB, NUDT14, TMEM238, LMAN2, TMEM176B, CLDN2, NDUFV1, KCNMA1, RPL7A, PGAM1, RACK1, RAB5IF, PNCK, MZT2B, PLEKHJ1, POLR2L, CNPY2, S100A10, SOD1, SLC37A4, PCBD1, PLIN3, YIPF3, SLC27A2, SLC5A12, GADD45GIP1, COPS9, C1orf122, ATP6V0B, AMN, COX14, MT-CO2, ADH5, STUB1, CLTRN, CA9, HLA-C, RPS5, HLA-G, VAMP8, VDAC2, ERP29, CHCHD5, RABAC1, SSR3, TMEM98, CLRN3, COX7B, CNDP2, RPS14, CHCHD2, OAZ1, SEC61G, IFI27, IFT22, NDUFS8, PHPT1, FHL1, PSMB7, SARAF, EPCAM, COX5B, MGLL, GLYAT, HMGN3, ATP5F1B, NDUFV2, PSMA2, ARLN, PNKD, UQCRQ, COXFA4, C1QBP, MYL6, PRDX3, AKR1A1, TMEM139, SPAG4, SLC22A2, ECH1, CMBL, UBE2L6, CTSF, GALM, PCSK1N, GPR15LG, ECI2, CHCHD10, FGB, DEFB1, AGTRAP, MDH1, MRPL18, OAS1, FUNDC2, PSMB5, SLC67A1, LY6E, RAB17, MRPS23, CLPTM1L, TMEM141, CLIC1, GCSH, NDUFS4, TMEM219, EEF1B2, RER1, HIGD1A, CRB3, BNIP3L, SLC16A9, RPS15, SMIM3, SEPHS2, ARF5, AURKAIP1, RPL18A, ACO2, SLX9, SUMO1, NDUFB11, ENO1, CTSL, ATP5MF, CXCL14, MALSU1, CTSA, ADSS1, LDHB, ZFP36
Column: Table2.xlsx-Table_S4-Table_S4_606_DEGs_between_HFS_malignant_cells_and_LFS_malignant_cells

Genes (470): KRT18, FIBP, PLIN3, AGT, RAB5IF, LAMTOR2, AQP1, TXNDC17, MTCH2, MRPS34, NAXE, GLRX, ISOC2, GSTO1, DDT, ECH1, PSMB7, SLC17A3, ACY3, PGLS, UFC1, NEDD8, QSOX1, CYSTM1, VAMP8, POMP, ALDH1A1, CLTRN, NIT2, ACADM, FCGRT, UBL5, ECI2, AP1S1, DERA, SLC25A5, LAPTM4A, LAMTOR1, SELENOF, PCBD1, CDHR5, GPX4, CRYAB, ACSM2A, ATP5F1B, MPST, CARHSP1, LRP2, ETFB, COX6C, CHCHD5, HMGN3, LMAN1, AKR1A1, PHB1, LDHA, HTRA1, MT-ND5, CNIH4, COA3, ACO2, MGST3, RARRES1, IFT22, SNRPG, RPA3, DBI, CLDN10, ATP5F1E, IGFBP7, MYL6, PEPD, COXFA4, HSBP1, MT-CO3, GSTK1, PRDX2, CLTB, APRT, BKGD, MRPS6, SMIM19, COX8A, SELENOW, DAB2, PFN1, MRPL51, KLHDC2, SERPING1, CSTB, TGFB1, SLC39A5, MLF2, LAMTOR5, ADRM1, STOML2, PSMB6, YWHAB, POLR2L, PDCD6, COX14, SNX3, ANAPC11, AMN, MTDH, PXMP2, COPS9, PARK7, PPIC, DCTN3, GSTP1, S100A13, SERPINA1, PDZK1, ATP5F1D, DEGS1, SH3YL1, GSDMD, NDUFS7, MT-ND2, ATP5MC1, AGXT2, NDUFS6, UQCRQ, PSMA7, COX17, CXCL14, MZT2A, TMEM141, CLTA, MIF, GTF3C6, PGK1, BLOC1S1, IMPA2, NAA10, ORMDL2, AKR1C3, TRAPPC2L, DAD1, MRPL27, BSG, CTSA, NHP2, C1QBP, PSMC4, NAPSA, HEBP2, SEC61B, ITM2B, ILF2, GATM, WFDC2, CTSH, PPIB, ELOB, GRHPR, ABRACL, TPI1, BHMT, RHEB, MT-ND4L, GTF2H5, OCIAD2, UQCRFS1, PGAM1, TMEM59, CADM1, ARLN, SOD1, COX7A2, ADIRF, DHRS7, CRYZ, ECHDC2, ANPEP, NDUFA12, HCFC1R1, NDUFAB1, DDRGK1, NDUFB3, YIF1A, DYNLRB1, DYNLL1, AP2S1, MT-CO1, CYP2J2, UQCR11, CUTA, MTX1, ACTB, S100A10, LSM3, TSTD1, KDELR3, NDUFB2, HMOX1, GADD45GIP1, NAA38, DNTTIP1, RANBP1, ATP5MJ, SCAND1, MRPL20, AOC1, SMS, DPP4, GPX3, SRP9, SLC6A13, NDUFB11, TIMM13, SF3B5, CHCHD2, POLR2K, SUB1, GCSH, SDHA, CD81, ATOX1, ATP5F1C, RPS19BP1, RAN, PON2, FBP1, PBLD, MT-ND4, MDH2, HLA-G, MYDGF, COX7B, CYB5A, AKR7A3, SLC25A39, COPE, NDUFA8, GINM1, METTL26, RPN2, TMBIM6, PTGR1, NDUFA1, GLYAT, GAPDH, FAH, CD164, PPP1R16A, CHMP2A, BBOX1, RBX1, LSM4, STOM, TMEM219, VPS28, NDUFA11, NDUFA6, CIB1, FKBP1A, CFI, CA9, CBR1, AKR7A2, RBP5, LRPAP1, APOM, SIVA1, TST, CLIC1, CORO1B, JPT1, PRDX6, MRPL36, LGALS3, DECR1, LGALS2, NDUFB10, SEPHS2, TMEM37, NDUFC1, SLC22A2, COX5B, HLA-A, MT-CO2, MT-ATP6, MICOS13, COXFA4L3, PRR13, MT-ND6, BANF1, SDF2L1, HLA-B, EIF5A, GCHFR, DDC, TMEM147, SLC25A3, TM4SF5, ZNHIT1, ATP5MF, MSRB2, NDUFB9, ACMSD, HINT1, UGT2A3, CYC1, GNG5, TSPO, COX6A1, RNF181, BRI3, MRPS12, ATP5MG, ATP6V1F, ARL6IP4, LDHB, HIGD1A, BLVRB, VDAC1, ACAA2, NME1, GALNT14, EDF1, QPCT, PSMB5, HPN, STUB1, METTL9, ATP5MC3, GUK1, CCT5, PSMD8, NDUFA2, MGST1, HTATIP2, TMEM176B, COX5A, ECHS1, ATP6V1G1, ECI1, ADSS1, SMPDL3A, EIF6, ADI1, MIOX, GABARAPL2, COX6B1, FIS1, SLC67A1, MRPL52, RAB14, SUCLG1, CNDP2, TUFM, NHERF1, PSMA1, CRYL1, PTTG1IP, DNPH1, TRAM1, PRDX1, ALDH2, PIGT, SPCS2, SLC37A4, PGRMC1, SLC25A4, CIAO2B, CALM3, FHL2, TMEM176A, B2M, MT-CYB, NDUFB7, S100A11, FOLR1, NAT8, HLA-F, C19orf53, MT-ND3, NDUFS8, EMX2, AZGP1, CUBN, ACAT1, RTN4, RNF5, JTB, PEBP1, ROMO1, TCEA3, ERGIC3, CISD1, SMIM24, ATP5PF, MT-ATP8, SRA1, PSMB1, SLC28A1, ACTG1, C12orf75, TSPAN1, PFDN2, MRPS16, RIDA, DPEP1, HINT2, NOP10, SNU13, SHMT1, SSR4, ATP6V0E1, KRT8, PPA1, LEPROT, ATP5ME, EIF2S2, ARPC2, LY6E, SLC5A12, HLA-E, OPN3, TMEM179B, MPC2, PSMA4, DYNLT1, COA4, KHK, RHOC, TRAPPC1, ACSM2B, COX4I1, REEP5, UQCR10, HLA-C, CCT6A, ATP5MK, ATP5F1A, PRDX5, HM13, AIG1, CFL1, MIEN1, OST4, SLPI, PRDX3, TALDO1, ARPC3, PSMC5, FAHD1, TXN, SLC3A1, GAMT, ISG20, SPCS1, VPS29, LSM7, MT-ND1, MYL12B, PSMB3, WASHC3, NDUFB8, PDZK1IP1, CTSL, TCN2, CD59, TAF10, CAPG, GAL3ST1, CES2, TIMM8B
Column: Table2.xlsx-Table_S5-Table_S5_471_genes_related_to_HFS_malignant_cells_from_HDWGCNA_analysis

Genes (313): BHMT, COX8A, CLIC1, ATP5MC3, ATP5F1D, KRT8, MT-ND1, IMPA2, NIT2, AGXT2, CES2, MICOS13, RBX1, CYSTM1, TMEM37, TMEM147, ACAT1, NDUFB11, UQCR10, STUB1, NDUFB7, ATP5MF, ATP5MC1, CARHSP1, GRHPR, SLC25A4, BRI3, TSPO, TSPAN1, DDT, ADIRF, RPN2, RBP5, DAD1, AOC1, PSMD8, PRDX1, BBOX1, CXCL14, MIOX, ECI2, ECI1, SLC25A5, GPX3, COPS9, CLTA, GALNT14, STOML2, SLC17A3, ACTG1, CNDP2, PSMB6, ITM2B, PSMB7, ZNHIT1, CHMP2A, TM4SF5, NDUFAB1, PPIC, EIF6, C12orf75, HLA-A, TUFM, LAMTOR2, LY6E, AQP1, MT-CO2, VAMP8, CDHR5, PRDX5, SIVA1, ATP5PF, NDUFA11, RIDA, GLRX, CISD1, AGT, PCBD1, HPN, DPEP1, TMEM176A, PARK7, SELENOW, BLVRB, TMEM176B, MT-CO1, SMPDL3A, SLC6A13, YIF1A, MPC2, MYDGF, SLC37A4, SH3YL1, AZGP1, MRPS34, FOLR1, FAHD1, MPST, HCFC1R1, NDUFA8, POLR2L, FAH, SOD1, CTSH, PPP1R16A, COX5A, RNF5, NDUFB3, RHOC, PXMP2, S100A13, HMGN3, ATOX1, CLDN10, SMIM24, MGST3, TMBIM6, TMEM219, NAXE, FIBP, GAMT, GSDMD, GABARAPL2, PRDX3, MDH2, TPI1, CFI, NDUFS6, APOM, SLC39A5, NDUFB10, SSR4, PGK1, HLA-F, PPA1, HLA-C, HLA-G, DYNLT1, SLC22A2, LDHA, DECR1, HLA-B, COPE, DDC, GSTP1, GAL3ST1, ACO2, COX7B, KHK, PEBP1, PSMB1, PFN1, DNPH1, NDUFB2, LAMTOR5, MT-ND4, C1QBP, OST4, MZT2A, ACMSD, CUTA, NDUFA1, COA3, CALM3, GUK1, LAMTOR1, CRYAB, HINT2, CAPG, ATP5F1C, RTN4, PSMA7, ECHS1, SLC25A3, PLIN3, MYL6, GCSH, RPA3, LGALS3, ADI1, BKGD, IFT22, AKR7A3, ETFB, SERPINA1, LRPAP1, ACSM2B, NDUFS8, RAB5IF, PRDX2, MRPL51, LGALS2, PEPD, MGST1, UQCR11, HTATIP2, COX4I1, EDF1, MT-ND2, AKR1C3, METTL9, CLTRN, ATP6V1F, GSTO1, HINT1, ISOC2, PGLS, NAT8, ARL6IP4, APRT, COX5B, GSTK1, VPS28, ALDH2, FCGRT, PSMB3, ALDH1A1, AIG1, NDUFS7, CHCHD5, NDUFB8, PTGR1, RAN, PPIB, BSG, TIMM13, CBR1, TSTD1, NDUFA2, AKR7A2, LDHB, NDUFC1, CA9, GAPDH, NEDD8, MIF, ACY3, PRDX6, TCN2, SLC5A12, FBP1, MT-ND3, SLC67A1, ATP6V0E1, ADSS1, CD81, NAPSA, MT-ATP6, PGAM1, ACADM, TST, GLYAT, MT-CO3, AMN, S100A10, MRPS12, AP2S1, GADD45GIP1, MT-CYB, CYC1, PGRMC1, SNX3, HIGD1A, KRT18, SEPHS2, MSRB2, TMEM141, PHB1, SLC3A1, MYL12B, GCHFR, COXFA4, TXNDC17, RNF181, ECH1, ACAA2, UQCRFS1, LAPTM4A, PDZK1, CTSA, AKR1A1, CYB5A, SUCLG1, B2M, OCIAD2, CTSL, PDZK1IP1, NHERF1, AP1S1, ATP5F1A, COX6A1, CRYL1, CIAO2B, CUBN, ARLN, DBI, DYNLL1, NDUFB9, TMEM59, VDAC1, DAB2, DDRGK1, COX7A2, COX14, ATP5F1B, CHCHD2, DCTN3, PSMB5, FIS1, UQCRQ, GPX4, HMOX1, TXN
Column: Table2.xlsx-Table_S6-Table_S7_List_of_genes_related_to_fatty_acid_metabolism

Genes (159): RNF181, LAMTOR5, NDUFS8, BKGD, SMPDL3A, ECI2, DAB2, UQCRFS1, ITM2B, COX6A1, PEPD, APOM, PGK1, ACADM, SLC3A1, GSTO1, MIOX, MRPL51, GABARAPL2, ACAA2, NDUFS6, GAMT, GRHPR, LGALS2, AIG1, HMGN3, ARLN, B2M, RIDA, NDUFB11, CTSH, CNDP2, CLDN10, APRT, TM4SF5, CRYL1, MRPS12, VDAC1, SSR4, ACY3, PRDX3, HCFC1R1, COPE, AMN, HPN, PSMB6, PSMB3, CALM3, AQP1, RNF5, PSMB1, AGXT2, MPST, RBX1, TMEM219, PGAM1, DCTN3, HINT2, MYDGF, TXNDC17, PFN1, MGST3, GLYAT, ACAT1, PGRMC1, PSMD8, CES2, CLTRN, FOLR1, LAPTM4A, GADD45GIP1, DYNLL1, NHERF1, PTGR1, SLC25A5, RAN, MZT2A, IMPA2, PLIN3, FCGRT, GPX3, ACMSD, SUCLG1, SEPHS2, TMEM59, SLC39A5, FAHD1, RAB5IF, ATP5F1A, NAT8, AP2S1, BHMT, ALDH2, PPIC, AZGP1, LRPAP1, COX5B, PXMP2, PRDX2, KHK, DBI, SLC22A2, OST4, ACO2, DPEP1, CUBN, PDZK1, CTSA, DYNLT1, RHOC, AGT, TMEM176B, ATP5F1B, ATP5MC1, TMEM37, STOML2, SLC5A12, S100A13, PEBP1, CTSL, GALNT14, GCHFR, AOC1, TSPAN1, SLC25A4, ALDH1A1, CYB5A, NAPSA, TSPO, ACSM2B, STUB1, SLC6A13, TMBIM6, SH3YL1, BBOX1, HTATIP2, AKR7A2, NDUFA11, DDC, ATP5MF, ZNHIT1, PSMA7, MPC2, S100A10, METTL9, GSDMD, SMIM24, TMEM147, PGLS, LAMTOR2, CXCL14, FBP1, SLC17A3, CDHR5, AKR7A3, TCN2, GAPDH, PPIB, ARL6IP4
Column: Table2.xlsx-Table_S8-Table_S8_Results_of_univariate_Cox_regression_analysis

Genes (121): TMEM37, BBOX1, PXMP2, MIOX, IMPA2, PGRMC1, DDC, SLC17A3, ACADM, GCHFR, NAT8, TSPAN1, UQCRFS1, SMIM24, HPN, GLYAT, PGAM1, AKR7A2, ECI2, KHK, DCTN3, AGXT2, MYDGF, GAPDH, CLDN10, RBX1, SLC3A1, CLTRN, SSR4, APOM, SH3YL1, PDZK1, SLC6A13, ZNHIT1, COPE, GADD45GIP1, OST4, ACSM2B, BKGD, BHMT, PRDX2, DAB2, CUBN, APRT, NAPSA, PSMB6, CALM3, TSPO, FBP1, ACO2, ACMSD, PGLS, CRYL1, AIG1, SMPDL3A, SLC22A2, TCN2, METTL9, DPEP1, RAB5IF, S100A13, FAHD1, ATP5F1B, GABARAPL2, ACY3, AQP1, ARL6IP4, PFN1, CDHR5, PPIC, LAMTOR2, PLIN3, PSMB3, PEBP1, AZGP1, SEPHS2, GRHPR, AP2S1, HTATIP2, PRDX3, ACAA2, TMEM59, PGK1, CNDP2, MRPS12, AOC1, RNF5, ATP5F1A, TMEM147, ATP5MF, ITM2B, SLC25A4, SLC39A5, DBI, AKR7A3, ALDH2, PEPD, FCGRT, FOLR1, SLC5A12, ACAT1, ARLN, TMBIM6, HMGN3, STOML2, PTGR1, AMN, PPIB, TXNDC17, COX5B, ALDH1A1, CES2, LGALS2, CTSH, LAPTM4A, NDUFS8, GSDMD, CYB5A, MZT2A, CTSA, VDAC1
Column: Table2.xlsx-Table_S9-Table_S9_Results_of_bootstrap_approach; Table2.xlsx-Table_S10-Table_S10_Results_of_Boruta_algorithm; Table2.xlsx-Table_S11-Table_S11_Results_of_RF_algorithm

Genes (119): COX5B, UQCRFS1, TSPO, TMEM147, AIG1, ALDH2, FAHD1, AMN, CRYL1, IMPA2, ARL6IP4, ZNHIT1, AGXT2, SLC5A12, COPE, LAPTM4A, BHMT, AOC1, S100A13, BKGD, SLC39A5, PEPD, AZGP1, SLC3A1, MIOX, APOM, BBOX1, ACY3, AKR7A2, PLIN3, TMBIM6, PEBP1, GLYAT, PPIC, FCGRT, PRDX3, ACADM, HMGN3, CES2, METTL9, TXNDC17, HTATIP2, ACAA2, SSR4, LAMTOR2, MYDGF, FBP1, CNDP2, NAPSA, PGRMC1, CALM3, TSPAN1, PTGR1, CTSA, RAB5IF, GAPDH, ATP5F1B, PSMB6, LGALS2, ARLN, PRDX2, PFN1, RBX1, CLDN10, SLC25A4, ACSM2B, TMEM37, DAB2, PSMB3, RNF5, GABARAPL2, TCN2, DDC, PDZK1, ACMSD, ACAT1, APRT, CTSH, DPEP1, ECI2, DBI, SLC22A2, CLTRN, GSDMD, ACO2, ITM2B, GCHFR, KHK, GRHPR, SEPHS2, PGAM1, ATP5F1A, CYB5A, ALDH1A1, AP2S1, SLC17A3, STOML2, VDAC1, SMPDL3A, ATP5MF, SLC6A13, CUBN, AQP1, FOLR1, HPN, MZT2A, PGK1, TMEM59, OST4, MRPS12, PPIB, SH3YL1, CDHR5, GADD45GIP1, NDUFS8, AKR7A3, DCTN3, PXMP2, SMIM24
Column: Table2.xlsx-Table_S12-Table_S12_Results_of_XGBoost_algorithm

Paper: PMC12176760
